Paper: PMC8955671
Source: Rummagene, which extracts columns of genes from supplementary tables. Genes are given as human symbols even where the study used another organism, and not in the table's order.

Column: ijerph-19-03602.nxml--Unnamed_0
Caption: that the confidence interval of the correlations between the factors does not contain 1 (**Table 4**)  Correlations between factors (solution of nine correlated factors and 27 items)F1F2F3F4F5F6F7F8
Genes (6): ATP5PF F3 F7 F2 F5 F8
